Paper: PMC8371352
Source: Rummagene, which extracts columns of genes from supplementary tables. Genes are given as human symbols even where the study used another organism, and not in the table's order.

Column: PHY2-9-e14929.nxml--Unnamed_0
Caption: mRNA levels for collagen VI and its regulators TGFβ1, CCN2/CTGF, TIMP1, and TIMP3 (Figure **5**)  The effect of HFD and exercise on the regulators of collagen in SAT, EPI and BATSATCCN2TIMP1TIMP3EPIBAT
Genes (6): BAAT, CCN2, SAT1, TFPI, TIMP1, TIMP3
